Paper: PMC5334605
Source: Rummagene, which extracts columns of genes from supplementary tables. Genes are given as human symbols even where the study used another organism, and not in the table's order.

Column: marinedrugs-15-00024-s001.docx-0-S2
Caption: Click here for additional data file
Genes (15): FAU RPS13 RPS15 RPS17 RPS18 RPS19 RPS20 RPS21 RPS24 RPS25 RPS26 RPS27 RPS28 RPS29 RPS5
